Source: Rummagene, which extracts columns of genes from supplementary tables. Genes are given as human symbols even where the study used another organism, and not in the table's order.

Genes (41): ABCA12, ALOX12B, ADAMTSL2, LIPN, CYP4F22, PRKAR1A, PAH, PHGDH, PRKACA, SMARCAD1, TP53, ENPP1, NIPAL4, SMAD3, PDE11A, CUL4B, DLG4, HRAS, PSAT1, TGFBR2, COL5A2, PDE8B, GNAS, ZMPSTE24, COL5A1, TGFBR1, TGM1, USP8, SH3BP2, NTRK1, ABCC6, FBN1, LMNA, COL1A1, ALOXE3, POLD1, WRN, SULT2B1, SDR9C7, TGFB2, AIP
Column: JMD2-55-51-s002.xlsx-gene_associations_tight_skin-GENE_SYMBOL
Caption: of the skin phenotype seen in our patients (for the gene list see Supplementary **Table 2**)  Table S2 Supporting information  Click here for additional data file

Paper: PMC7463048
